Gene lists read by software from the paper's tables and supplementary files (Rummagene). Names were converted to human gene symbols, whatever the organism studied; row order is not kept.

Genes (7): CCND1, CDKN1A, KPNA2, MCM4, MDM2, MKI67, STMN1
Column: ijms-20-04791.nxml--Cell_Cycle
Caption: simulated μG alone with several processes of Step 5 in judgement criteria (Figure 2). **Table 2**  Summary of nine cell cycle-related genes affected by combined treatment with radiation and simulated μG identified by the screening criteria shown in Figure 2ABL1(c-Abl)ENSG00000124762CCNB1(Cyclin B1)ENSG00000110092ENSG00000182481ENSG00000104738ENSG00000135679ENSG00000148773ENSG00000117632

Genes (9): ABL1, CCNB1, CCND1, CDKN1A, KPNA2, MCM4, MDM2, MKI67, STMN1
Column: ijms-20-04791.nxml--Gene_ID

Paper: PMC6801845
